Paper: PMC5334472
Source: Rummagene, which extracts columns of genes from supplementary tables. Genes are given as human symbols even where the study used another organism, and not in the table's order.

Column: Patelmcs000984.nxml--Gene
Caption: were identified: HECW2, SIM1, BCDIN3D, and MRPL28 (details on all variants are shown in **Table 3**)  All variants referred to in the textTUBB3HECW2SIM1BCDIN3DMRPL28CDH11KBTBD7FAM71APLCB2PTCH2AMHHSPB7ADAMTS8BSNINTS6LZNF787KDM6BNPIPA5
Genes (18): ADAMTS8, AMH, BCDIN3D, BSN, CDH11, GARIN4, HECW2, HSPB7, INTS6L, KBTBD7, KDM6B, MRPL28, NPIPA5, PLCB2, PTCH2, SIM1, TUBB3, ZNF787

Column: supp_mcs.a000984_Supplemental_Tables_1-3.docx-1-Gene
Caption: Supplemental Material
Genes (8): AMH, BSN, GARIN4, HSPB7, MRPL28, PLCB2, PTCH2, TUBB3
